Paper: PMC13753672 (part 27 of 61)
Source: Rummagene, which extracts columns of genes from supplementary tables. Genes are given as human symbols even where the study used another organism, and not in the table's order.

Column: PTR-40-6154-s001.xlsx-Sheet1-Unnamed_70
Genes (1716): PIP5K1A, FRMD7, YKT6, EXOC3L1, MRPL47, CPT1A, IGDCC4, TADA2B, TSHZ1, TXNL1, DEDD2, KRT8, SACK1H, CCDC137, NOTCH4, PSME3, CHML, FAM53A, MAFK, EIF5, TMEM236, IL33R, PTDSS1, OVCA2, MCM2, CYSTM1, TXNL4A, ZBTB11, MMD, PIGM, SS18L1, RIOX2, P2RX7, IPMK, GRPEL1, MLKL, ZFR, CRYBG3, ACOT13, WDR75, PEX13, PEX11A, SEMA4D, PLEKHO1, ARL4D, LGR6, PPP1R8, RETREG3, NKAIN1, EREG, SLC38A12, MMP3, USP39, CTSL, DNAJB2, MMP15, MED26, SMN1, DENND1B, BLCAP, ANKRD12, NIP7, CLCN2, NUBP2, TBL3, PUS7L, RNF4, MRPL20, PDCD2, RORA, PAX3, PSMD5, GRPEL2, RAP1GAP, ANKMY1, MIS12, RSL1D1, PRDM2, LY96, DPP7, C2CD2L, ALS2, ABCF3, PRDM9, BDKRB2, KLHL10, CSTF3, EEIG1, HVCN1, NFE2L2, TSR1, LSG1, GPN2, PTGES3, AMPD1, LARP1B, NOL6, BRAP, ARHGAP22, CHD7, HMGA2, LBHD1, RAD23B, TEAD4, IGHMBP2, RAB43, GIPC2, PSMA1, TEX10, MAFF, RND2, ZNF418, RBM27, ZBTB17, STK35, TXNRD1, NOCT, EFCAB6, BPGM, TYRO3, IFRD1, ELMO1, IFRD2, P2RY2, COMMD4, TUBA4A, BBLN, RUMY1, MRM3, CDC25A, GGA2, DCUN1D4, USP10, PCNX4, GRK1, MAP2K3, VPS50, PIAS4, KTI12, SLC35E3, GPRC5A, TMEM115, PSME4, EIF2S1, ETV3, MSANTD3, RNF149, AKAP6, SLC16A5, CCNO, ZXDA, TXNDC2, SERTAD1, STX1A, RHEBL1, TRMT61A, PARVB, FERMT3, CLCN5, ABCD4, NHP2, CIB1, SDCBP2, TBKBP1, PLA2G4A, NAPEPLD, PPTC7, PTPRU, TRMT61B, B3GNT3, BLOC1S4, RNGTT, CCDC86, TMEM38A, POLR3G, AIG1, BPIFC, CGAS, ABI3, RELL2, HGSNAT, DNAH10, MAD2L1BP, DHFR, CEBPA, MFSD1, BOP1, PRR13, PSMB3, EIF2B3, SAT1, USP20, SMIM3, SMCR8, ABCB6, MRPS6, PLEKHM2, ITGB7, SOCS7, GPN1, MED28, PRICKLE4, RPF1, TMEM33, PRTG, PHF1, CLTB, NR2C2AP, POLR3A, SPTBN4, MMP24, WFDC3, TPST2, PLET1, LIMK1, GRHL1, PELO, BAIAP3, RXYLT1, GPAT3, INTS11, BAP1, ANAPC7, HECW2, IL18R1, FEN1, MCRIP2, NKIRAS1, AVPI1, FHDC1, CNBP, ZC3H8, LAPTM4B, OSTM1, POLR2G, SLC30A1, DDX18, CHKA, TREML4, CLN8, HDC, BTG3, SLC10A3, PCTP, CEP76, SPG21, VPS11, RBM18, DNAJB13, CNBD2, ALG3, EMILIN2, ODC1, ZDHHC14, SPRY2, DYRK3, NPPB, PPFIA4, ERN1, RRN3, MOB2, DPH2, HIC2, SH3YL1, TNFRSF12A, RHOBTB2, QSOX1, CHRND, HMGA1, POMP, SF3B4, EPS8, METTL24, SAMD4B, SYN1, PYGM, IPPK, ZW10, TSLIG3A, NTMT1, PARVG, ZSWIM1, SF3B6, ATP1A3, KATNB1, DHX37, HYAL3, IL20RB, NPLOC4, POLR1E, ITPA, GNRH1, PIGL, DOC2A, GNAL, OBSCN, HACD3, INSL6, TMEM202, PSMD8, SLX9, SLC1A7, CCNF, BPNT1, PSMC5, UBE2O, ZSWIM6, EXOSC1, PSMA3, ATMIN, MRPS11, MYC, MLLT11, PTRH1, ATP6V0B, ATP6V1H, RCE1, PRR7, PHLDA1, GRAMD1C, PGD, HOMER1, SETD6, MED10, NMT1, PLPBP, RAB5IF, LAYN, TFRC, MICU1, MFSD8, JPH2, CPEB4, CFAP74, PPP6R1, VGF, GSTA3, ATP6V1B2, BNIP5, UCK1, ZC3HC1, RBM42, ORC1, AKIRIN1, NUP62CL, RFXANK, PLLP, RNF25, TNFRSF9, PLAA, SLC25A25, PSMD2, UBOX5, S100A3, DUSP28, BTBD18, DUS4L, CDCP1, FLVCR1, AGRP, CACUL1, RAD9A, SEPHS2, UHMK1, RC3H1, PSMC2, PDE2A, NFATC2IP, PACC1, ERCC8, UPP1, SLC25A38, STX3, MLX, PSMD7, DHX29, TCF23, KANSL2, CNOT11, SGK1, UBQLN4, JAGN1, TEKT2, MIEF2, FBXO33, DCAF13, EPHA2, SCML4, PTPN22, ALG1, PDHB, ITPRID2, ZBTB2, MRPS18B, EXOSC5, PPCS, PTCD3, GSTP1, UBTD1, DNAJA4, MIEN1, METTL22, COX5A, CNPY4, SEMA6B, BUD31, CREG1, MDN1, BAZ1A, UAP1L1, ZBTB21, CREB3L4, PTTG1IP, GALNT11, CHPF2, FNIP2, TTC27, GNL2, PIH1D2, ABCF2, BSDC1, NCKAP1L, TAF1C, PON3, UBE2G2, TOMM34, PNO1, PTGS1, ATG9B, UTP23, PRKX, GFPT2, WDR38, XDH, PRSS35, TAF7, ABTB3, VWF, COL14A1, ZC3H10, MRPL45, TAX1BP1, FAM199X, SLCO4A1, GLUL, SH3BP2, COQ10B, TRIM43, HFE, SLC16A10, WNT9A, AAR2, NEK10, PRPF4, SLC3A2, ZFP64, SAC3D1, RTCA, SLC11A1, GET3, GCLM, PSMD12, TLE1, ATP6V0A2, COX10, RMC1, NUPR1, MSMP, NECTIN1, TOX4, EVPL, JMJD4, MORC3, RNF185, KCNH1, ABT1, DNAJB6, BRD2, S100A7A, POP5, MON1A, ZPR1, FBXO2, ZFP36, HIRA, SIMC1, ULK1, CLPTM1L, BLTP3B, UROS, RRAGC, EXD1, PHTF2, INTS13, CMYA5, GABRB1, SERPINE1, DHX38, SLC1A2, DIABLO, LGALS8, GEMIN5, HILPDA, TLCD2, SRPK1, PKP3, PUS1, ASGR1, BTAF1, LRP10, GTF2E1, MUL1, GALC, BANP, ZSCAN20, HEATR1, MRPL22, DDX31, CCDC124, ATP6V1D, PADI2, RAB33A, CFAP300, SERPINI1, QRSL1, OIT3, DNAAF5, ELAC2, EMC3, MB21D2, NOL8, ATP6V0C, MBD1, MTFR1L, RBM45, REPS1, RBM15, TDRP, TMA16, NCOA3, SBK1, FZD3, DDIT3, NLK, RAB15, FOSB, POLR1A, SLC48A1, HTATIP2, GTF2F2, RBM19, NFKBIB, GALR2, IFI30, GALNT10, MTF1, HELQ, FMNL1, DNAJB1, TSKU, FASTKD4, DNA2, FAF1, DUSP14, MEGF11, TRMT11, GRB2, TBC1D2, UVRAG, NR4A3, WDR74, CDC45, PTPRN, SLC25A26, ADI1, TRA2B, ITPRIPL2, SPNS1, ATP23, NOL11, TECTA, FAM180A, NAV3, LEPR, CBR1, VWA3A, RASAL2, KCTD13, EAF2, TMX2, GDPD1, B3GNT6, SHLD2, NABP1, PAFAH2, SMYD4, TTN, CSTL1, LSM1, LIN54, BLVRB, MEIOC, CCDC174, ECM2, FITM2, TBR1, CERCAM, SYT7, COA7, SCO1, SLC52A2, ABHD3, GNMT, LARP4, NOB1, GDNF, SLC2A1, LAT2, LRRC28, PSMB4, CALR3, PALS1, SHMT1, GFER, MEP1A, ARL4C, CEBPZ, MYRFL, ANGEL1, CCDC106, H2AC19, TEX2, TRMT6, BRME1, ZBTB44, CYTH4, BTNL9, RELT, ABL2, OSGIN1, CD68, AZIN1, MAST1, ABCA6, TESK1, NSUN2, REEP1, UBAP1, MEPCE, PMM1, REEP6, MLH3, TIPARP, CREB3L3, KLHL41, FOXN1, PPA1, KDSR, SOCS1, PEDS1, NUP62, ABHD4, CFAP184, AHCYL2, HGS, POPDC2, BAG3, IMP4, PHF5A, PSMA4, RHPN2, WIPI2, NUP50, PHF21B, KRT5, EID3, HDAC6, SLC16A13, LMTK2, DHX8, IGSF9B, TDRD6, TTYH2, PRPF3, NOXRED1, VPS37B, VCP, DEPDC7, ADRA2A, STRAP, DUSP2, GTF3C4, PAK1IP1, ANKRD61, SLC16A1, LSMEM1, LRRC59, PSMB2, HAGH, KLC2, PHAF1, SNIP1, WDR18, ADRM1, ASF1A, RRP12, COLEC11, LRRC57, IL12RB1, RITA1, ZFAND2A, ABCC4, NCKIPSD, AHSA1, GSTA4, FBRSL1, DNMT3L, CPTP, M6PR, PSMD11, CCR1, RNF183, DNAJB4, BNIPL, COPRS, ZMPSTE24, DNAJA1, NOC3L, PSMD14, CNNM4, CCL25, ORAI2, SNX30, FTL, LRRC41, TBCB, MAFG, CEP85L, ATP6V1F, BRF2, DGAT2, PSMC4, CDK3, MYO19, PSMB5, HYOU1, TWNK, GAK, PLEKHG6, ACSL1, NECTIN4, TMEM179, USP14, CNPPD1, FARSA, TMEM91, NAA80, GDPGP1, NEU1, IMPG2, ATF3, RAB11FIP1, ETV5, CNGA3, IFITM10, SIRT1, SIPA1L3, NUDT6, RPS19BP1, SLC5A6, SEPTIN1, CD63, TOPORS, SLC18A1, CNNM2, TMEM79, ENOPH1, SERPINF2, EAF1, NDFIP2, CCDC81, ATP13A4, PIGW, TOR1AIP2, JTB, TAS1R1, ATP1A1, CEP19, SLC26A6, SMAD7, SERGEF, TARBP1, GFM1, LAMC2, POLR1B, PIM3, WDR81, MAP3K9, IL17F, OGG1, METTL13, FOSL1, EPDR1, NAA25, SEMA7A, CCDC87, MED22, WRAP73, PHKG1, DLGAP1, GCSH, CCNJ, UTP15, METTL16, SLC6A9, LRRC8B, MYOM2, LPIN3, MPP4, ECPAS, CSRNP1, PRKAR1B, SLC35F1, AMHR2, ROM1, HSPB8, CAGE1, TAF13, ANKRD9, SAR1B, MOK, CYCS, ATOSB, YOD1, THAP7, GCH1, FGF21, ADPRM, AARS1, GPAT4, EIF3B, GGCT, STAB1, TOB2, TAF1A, UBQLN1, CLN5, MACIR, ORMDL2, KRT14, FLYWCH1, SNRPA1, DGCR8, CDV3, KBTBD6, RIOK2, CSF1R, SDAD1, NAPA, ATP8A2, PLAUR, GSTO2, DNAI7, TAGAP, PABPC1L, KLHL11, METTL6, GP5, AHCTF1, GTF2F1, UBE2K, GRAMD2B, HSF2, MED27, GARIN1A, RARS1, CRABP2, ZBED5, HSPA4L, HOATZ, LTV1, ACOT2, NIF3L1, RAMP3, APOH, SLC41A1, CD7, STIP1, ETV4, SERP2, ATP1B3, LAMA3, LIX1, YRDC, GTF3C6, PSMD13, WNK3, CYP1A1, GADD45G, MPHOSPH10, ATG101, TRIM36, OLR1, SLC35F6, CIART, HSF1, CAT, NUDT15, ACTR5, GLRX5, PSMD6, DTX2, ARID3B, PPP1R3F, TMEM192, EQTN, HSPA13, SLC20A2, HMOX1, PSMD1, ERCC3, TRAF6, TIMM23, CERS2, PODXL, MRPL16, HTR2A, CBLL1, TCN1, NUP93, CD274, CERS3, OLFM1, TTC1, YAF2, MFAP3L, SLC30A4, BUD23, PIM1, TRIM69, KBTBD2, CD53, SLC5A5, NGDN, EEF1AKMT4, RNF19B, KLHDC4, NOP16, PFN2, SNX11, GRHL2, FGFBP1, WDR12, DDX39A, BYSL, NAA50, PSMD3, FASTKD2, ERP27, CLPP, HAL, CLDND1, TALDO1, ZSCAN18, MOAP1, TAL2, YPEL5, BTBD10, DDX41, GLA, RHBDD1, PGRMC1, EMC6, L3MBTL2, LPIN2, SELP, AFG3L2, HPX, LCOR, SPRY4, GPR63, LINS1, FAM219A, MYLK2, EXOG, DNAJC2, GTF2B, SLC4A11, PSMC1, SGF29, PSMB6, PSMC6, USP7, YARS2, CADM4, SLC35B1, ESD, NOP2, GTF2H1, CLPTM1, PFKFB4, TRAPPC13, SIX4, ABCC2, KBTBD8, GABARAPL1, PRRG4, CDC34, TERF2IP, LYPD6B, CCDC88A, COBLL1, SOAT2, SRXN1, INIP, HSPA4, TEX14, IL36G, SUMF2, HSPH1, MED29, SLC1A4, PEX16, ABR, FAM220A, OTUD3, POLR3E, H4C8, NXT1, CTRL, SIRAL1, VAT1, CCDC117, GTPBP4, HSPA1B, SERAC1, RBM38, CIAO3, PYCR3, CHRNB2, KAT14, PLEKHA3, DGKE, GBA1, SGMS2, YWHAG, CFAP53, CNKSR1, TMEM161B, AGO3, TIGIT, RBM14, NOL10, CHCHD4, MYO18B, RTN4IP1, IDE, GPATCH3, TNFSF13B, BID, TUBB4B, RAB3B, GPRIN2, PRMT6, SEZ6L2, TMEM74, RBMX2, LRRC8D, PLB1, B4GALNT3, UMPS, NOP56, IER3, MYO5C, TOM1, NOMO1, BAG1, H2BC21, UQCC1, DOHH, SLC17A5, LENG9, SMOX, TATDN2, SLC16A11, VWCE, FLCN, ZNG1A, TMTC1, NT5DC1, AMPD3, DUSP16, KCTD19, ZBTB6, UNC45A, ZNF697, NECAP1, RIBC1, CSNK1E, PWP2, SNX8, SCCPDH, PCF11, LAMP1, FAM222B, RAN, TXNRD3, MSH4, IRS2, CMAS, PLIN2, GPR19, PIWIL2, HCCS, EXPH5, B3GALT6, SIN3B, MFSD6, TRUB2, RASGEF1B, RCC1L, SH2D4B, H3C15, SCO2, ZFP69, HSPA1A, NGF, SPRING1, GADD45A, MRTO4, SLC25A44, ORMDL1, ASB6, CCNE1, ATP6V1C1, PTPRE, HSP90AA1, NPC1, TSPAN5, GDE1, PSMD4, SETD1A, ACTL6A, QTRT2, VPS26A, APOE, NAGPA, METAP1, NAPB, PES1, PGAM5, AMFR, TMEM50B, EFNB3, GLYAT, PSMC3, TNFRSF10B, TMEM41B, TRIM66, RANBP9, YTHDF2, TUT1, SSX2IP, CSRNP2, MAPK6, CELSR1, LYSET, CDKL3, TBC1D15, HIBCH, DENND5B, SLC61A1, MFSD2A, RCC1, NIPA2, EEF1A2, GNPDA1, ASTN2, NEDD4L, AEN, TYMP, ZCCHC10, ORC2, GON7, MED17, GML, MRPS7, ELOVL4, B3GNT4, MCM10, ATG14, PVR, ESCO1, DPM2, SPRYD7, PRELID3B, SLC7A11, ABCC1, DND1, ZFAND5, ABCB9, MEX3B, FBXW10, PCNA, CTSB, GTPBP1, UBXN4, DOT1L, KNOP1, SLC25A19, SPX, RUSC1, CD93, RPP38, ORAI1, ALKBH4, RASSF5, FBXO30, RNH1, EIF2AK1, GLMN, CRYBA4, LANCL3, RDH13, GRTP1, ZSCAN12, RIOX1, CRY1, HSPA8, SORT1, IQCK, CTDP1, API5, RRP9, HPDL, MMP13, GMPS, WDR3, PTGS2, GADD45B, NPC1L1, RIPK1, ASB4, RHOF, DUSP6, GPC1, GPATCH4, SURF6, SLC20A1, NSUN3, VMA12, DNPH1, SEC23B, TMEM116, NLRP3, BAX, TMEM120A, RWDD4, NOLC1, DCUN1D3, NDUFAF4, HSD3B7, PEX12, SACK1E, KRT6A, EIPR1, KCMF1, TMEM267, CSTB, PARD6B, PLEKHB2, ZXDC, EIF3D, WFIKKN2, CTR9, MCTS2, SLC12A8, NMD3, ADSS1, CYP2U1, CTSA, SPI1, PEPD, SAXO4, CYBRD1, SGPL1, CLP1, ITGA7, KLF16, MINDY1, HSPA5, ZDHHC18, TMPPE, ABHD13, C3AR1, EIF1AD, PROCR, IER5, VAC14, DNAH2, PRUNE1, DDX54, PHF23, QPCTL, TRIT1, TRMT44, DDX21, CCT8, WRAP53, CLBA1, PSMA5, PIKFYVE, AQP8, MRPL35, MED6, SYNPO2L, INTS12, PANX1, ADGRA1, DUSP5, SLC39A4, TFE3, PDE12, RPUSD1, RNMT, NCBP1, NR1D2, PSMA2, TENT5A, RAB31, SAXO2, GSS, CFAP161, OTUD6B, NYX, PPARD, LETM1, GABARAPL2, FRAT2, CMTR2, ETS2, TENT5C, CIPC, CNOT9, LRP8, LIN37, GSR, GTF2A1, SLC66A1, HGH1, MRPL12, ETF1, HSPBAP1, PSMB7, LENG1, ELK4, NHLRC3, LONRF1, NAP1L2, ATG16L1, ATG5, OPN3, CRYAB, VPS18, GGPS1, CD300A, ARV1, JADE3, KPNA1, MTRR, TOLLIP, NT5DC3, TOMM5, UBB, NUFIP2, FBXL22, RANBP2, NR1D1, PSMA7, DYNLL2, CDNF, FGF18, GSTA1, BSCL2, ZBTB9, UFSP1, CHORDC1, USB1, RND1, SLC35D1, NOL9, GBE1, ELFN1, TNFRSF21, KLF5, MDM2, APBA3, SLC8B1, PIP4K2C, UBC, ZCCHC3, HSPE1, PCOLCE2, USP50, FASTKD3, TRMT10C, MRPS22, DNAJB9, PGAM2, ELP5, TMC8, KCNJ12, PLAGL2, MAK16, PTGES2, B3GNT2, TXN, ZFHX2, STRIP2, PRDM4, RNF225, LYRM1, MSANTD4, TMEM184C, RCAN1, SLC25A33, GTPBP3, SRGAP1, ARFGEF2, ATF6B, GSTA5, PUS3, MYBBP1A, CHD1, KIF2A, TMEM185B, NUP54, ITPRIP, RSPH10B, AMD1, PPP1R10, AFG2B, FAM171B, GRWD1, LRRC14B, SPAG1, MTMR7, GCLC, ZWINT, PWP1, ITGB2, PIP4K2A, SRFBP1, NUFIP1, SLC35E4, MYH11, USPL1, LRRC51, RAB20, BRPF1, HOXB4, DUSP3, USP37, BTN1A1, SLC4A7, SLC22A4, TRIM17, FTSJ3, PITHD1, TENT4B, GSTO1, PPAT, UPK1A, ACCSL, PTPN5, ANGPTL4, SMG5, CHCHD2, BAMBI, TMEM232, ZBTB32, ARHGAP44, DUSP1, LIN52, EIF6, PINX1, POLR2A, SOD1, MTMR10, AFG2A, ESAM, CCDC116, MREG, CBR3, UNC13D, ZBTB43, PRDX1, CACYBP, SERPINA9, FAM161B, DUSP9, NIFK, PHOSPHO1, GPCPD1, HHIPL2, MED18, HMGXB3, CCT7, SLC12A9, DDX27, PPP1R15A, FXR2, ARIH2, RBM34, STK4, ACSBG1, CDK5R1, LRRC24, ABTB2, SLC15A4, HAS1, MAP7D2, ELOA, KRR1, CRCP, GPR4, HDHD5, ABITRAM, FIZ1, EPB41, EIF2B4, LRRFIP2, TAF6L, KLK9, GAL3ST4, ME1, TIGAR, RASGRF2, HSPB1, CDK2AP2, MYD88, PRDX6, TAF4B, SLC39A6, DCAF12, PLK3, DNAH6, ZC3H12C, PTGR1, SHTN1, HOMER3, TRIM37, NQO1, SLC5A8, PDHX, PRKRIP1, FDXR, EFNA1, NKRF, NNAT, ADGRA3, H2AC18, RBM48, TRAPPC10, ITK, GLMP, KRT16, PSMD9, NAA16, ACKR2, SLC16A6, DDI2, LEMD2, HBEGF, BLOC1S2, CCT3, ALOXE3, SYT17, PLCXD2, PTP4A1, CCDC25, RMP64, RRS1, ATP6AP1, TTLL7, MFSD11, INTS14, SLC19A2, DERPC, SLC23A3, MOCOS, TAS1R3, PLCD4, TGM3, ORC4, SMG8, RBKS, CITED1, E2F6, PPP1R16A, CTSD, PNPLA2, PRPSAP1, DDN, SSTR5, MRPL46, ETHE1, VASH2, CPM, DUSP10, URB1, CIAPIN1, TGIF1, NIPAL1, IL4R, WFS1, USP27X, PLEKHH1, GSTA2, ARMC7, ALPI, LIG4, GAREM2, SLC38A7, PHOSPHO2, GCC1, ANKRD66, ATIC, POR, DDX52, UBE2F, SEMA5A, EME2, TNFSF9, ANKRD33B, PLXDC1, KLHL21, CDKN2AIP, YJU2B, RANGAP1, HKDC1, CATSPERD, MEF2B, TESMIN, DYRK1A, RNF115, SPIRE1, DOCK9, UTP18, KRT76, BCL2L15, ABHD12, SLC6A8, TIMM29, PDSS2, AKT1S1, TFB2M, EPS8L2, ST6GALNAC4, WHAMM, NRCAM, ENTPD5, ZMYND19, ALAS1, KPNA4, ZFPM1, COASY, CCDC170, SKP1, ATAD3A, KCTD4, ATP6AP2, LYAR, STAR, OSER1, HAVCR2, SUMF1, TIMM10, PPM1G, TXN2, RIOK3, BEND6, JAKMIP3, DUSP4, RLIM, TAF12, USP31, MPZL3, ZNF394, KCNJ14, UTP6, CD300LB, TEDC2, TRIM62, RNASEK, GRIN3A, VPS33A, AXDND1, SQSTM1, DOK7, PPAN, DNASE2, ADGRF5, THEM4, ZSWIM4, ZNRD2, ZBTB39, DBR1, SHKBP1, ALDH8A1, CCNT1, UTP4, MMP10, SACS, MAP3K11, GNL3
